Paper: PMC6047615
Gene lists read by software from the paper's tables and supplementary files (Rummagene). Names were converted to human gene symbols, whatever the organism studied; row order is not kept.

Column: idr-11-945.nxml--Gene_symbol
Caption: lncRNAs between the three groups were oriented in or around a known protein-coding region (**Table 5**)  Analysis of the differentially expressed lncRNAs and adjacent protein-coding genesCCL4L1BREITGB8NAMPTPNRC1BCL2L1PTPRDSRGAP3SLC16A12LYZ
Genes (37): BPIFC CCL18 CCL20 CCL3 CCL3L1 CCL3L3 CCL4 CCL4L1 CCL4L2 CD83 CXCL1 CXCL2 EREG FFAR2 FRMD7 FSHB GARIN4 GPR84 GPRC5A HBA1 HBB HBG2 HCAR2 HCAR3 IFT140 IL1A IL1B IL6 KCNJ2 LTF PTGS2 RDH8 SLC7A8 TEX15 TNF TNFAIP6 TNFSF9

Column: idr-11-945.nxml--Associated_gene_name
Genes (10): BABAM2 BCL2L1 CCL4L1 ITGB8 LYZ NAMPT PNRC1 PTPRD SLC16A12 SRGAP3
